Paper: PMC2873316
Gene lists read by software from the paper's tables and supplementary files (Rummagene). Names were converted to human gene symbols, whatever the organism studied; row order is not kept.

Column: 1752-0509-4-41-S3.XLS-Sheet1-Gene_Symbol
Caption: p-value < 0.05. The complete list of receptors can be found in Additional file **3**  Additional file 3Table S3. List of receptors significantly involved in regulation of genes overexpressed in psoriatic plaque ('hidden nodes' algorithm result)  Click here for file
Genes (222): OXTR, CD244, LIFR, LDLR, TLR4, ITGA11, DDR2, ITGB2, GP6, FCGR2A, TNFRSF25, IL10RB, SDC4, ITGA9, PTCH1, ADORA1, FKBP1A, EPHA7, ACVR2B, RET, CHRM3, FZD2, EPHA3, ADRB2, TGFBR2, CD22, FGFR1, SDC3, FCGR1A, MST1R, BMPR2, PLXNB1, MERTK, OPRL1, F3, BTLA, CD3D, EPOR, IL17RA, OPRD1, AGTR1, HLA-A, CD82, FZD1, MRGPRX1, IFNGR1, LRP8, BDKRB2, LAIR1, KIT, SEMA3A, CD36, HLA-B, EPHA8, CCKBR, ITGAL, ACVR2A, IL4R, C5AR1, ADORA2B, CSF1R, ITGA7, CD40, TNFRSF11A, VLDLR, IFNAR1, NOTCH1, SORL1, IFNAR2, ERBB4, CD247, PLXNA1, NOD1, ITGB4, MET, TNFRSF10A, CXCR4, ERBB2, LPAR2, IFNGR2, IL2RB, OPRM1, NPFFR2, GABBR2, FPR2, ACVR1, RELT, TNFRSF12A, FCGR2B, TNFRSF4, KLRC1, EPHA4, TLR9, F2R, ERBB3, S1PR1, TNFRSF13C, LILRB1, LRP2, CCR5, SELPLG, ENG, SPN, ITGAV, ITGAM, CCR1, ITGA10, HLA-DMB, TEK, CD79B, TNFRSF10B, CNR1, NEO1, LILRB2, RAMP1, FCER2, ADRA1A, HLA-C, RAMP2, AMFR, DRD2, IL2RG, AGTR2, ITGA2B, FLT1, ADRA1B, EPHB1, FZD4, IL1R1, ITGA8, EPHA2, FGFR4, TNFRSF13B, PLAUR, CTLA4, VCAM1, ITGB5, TGFBR1, ADRB1, ITGA3, GABBR1, IL18R1, MAG, ROR2, PTCH2, IL1R2, TRHR, NOTCH3, HTR1A, ITGA1, NOTCH2, EDNRA, ITGB3, TNFRSF14, SMO, FZD6, TACR1, TLR7, HLA-DRA, CCR2, UNC5B, HTR2C, RAMP3, TNFRSF17, LTBR, PTPRE, PDGFRB, ITGA4, GHR, GNRHR, INSR, EPHB3, CSF3R, EPHB2, CD74, GP1BA, ITGA5, KDR, KLRC4, NTRK2, NTSR1, PTPRC, FCER1G, MUSK, ACVR1C, GRM5, CCR3, IL6ST, ITGA2, IGF1R, TSHR, CSF2RB, PTPRM, CD27, APP, PLXNA2, CXCR2, IL10RA, IL13RA1, ALK, NTRK1, LHCGR, CD2, LRP4, LRP1, IL6R, PDGFRA, PTPRK, ITGA6, TLR1, CD28, EGFR, FGFR2, OPRK1, HTR1B, AGER, CD44, IL17RC, ITGB1, TNFRSF1A, FLT4, SELE

Column: 1752-0509-4-41-S2.XLSX-Sheet1-Gene_symbol
Caption: We used Affymetrix gene expression data set from the recent study [**2**]  Additional file 2Table S2. List of genes significantly upregulated in lesions at the mRNA level  Click here for file
Genes (429): ACP5, TNFSF10, SP110, POLR3G, GBP1, RAB27A, IVL, SPTLC2, UBE2L6, RABGGTA, CSF2RB, TGM1, AP1S1, PLAUR, SPRR1A, MXD1, SMAGP, OLFM1, FCGR3B, CDC6, CD83, FEN1, CDK5R1, CCNE1, SLC39A6, HMOX1, SELL, CORO1A, CXCR2, IFI6, TRIM22, PPIF, TLR2, HBEGF, LRP8, MPHOSPH6, ATP10B, TWF1, UGT1A4, HAL, ZC3H12D, SRGN, CCL3, SERPINB9, GK, PLEK, BID, PTPRC, KLRB1, CCL18, ESYT3, GPR171, PKP3, FUT2, C1QB, LEPROTL1, PSMB9, IL10RA, SLC23A2, SAR1B, TAP2, IL17A, CKMT1A, HMMR, ELF3, TRA, NDST1, NOS2, CCNB1, ERAP2, NMI, IL1B, ISG20, TUBB6, CYBA, CHI3L2, HK2, PRSS3, CCL2, VMP1, ATP13A4, PLA2G4D, IRF1, KRT9, PTTG1, CD3D, GZMB, KCNJ15, S100A8, SERPINB3, GABBR1, VNN1, FCER1G, NAMPT, CXCL13, OIP5, UGT1A1, CCL20, NDC80, S100P, NPM3, APOL1, SLC7A5, TMPRSS11D, CD8A, UGT1A6, CASP1, IFIT1, STAT3, PSME2, GBA1, HSD17B1, RBBP6, CST7, OASL, A2ML1, CCR5, CCL3L3, CXCL2, LTB, LGALS3BP, IFI35, SBNO2, GGH, TC2N, CXCL8, FCGR3A, CCL19, LCN2, MNDA, IL4R, RGS1, CD2, CD1B, CCL22, PCLAF, BLNK, LCP2, EPHB2, ARSF, RGS20, PRSS22, KLK13, LCK, UGT1A8, SLC5A1, SDR9C7, POLE2, PRSS1, TRIP13, TYMP, MED8, MMP1, RIT1, ORM2, CD48, TGM3, C16orf54, IL13RA1, STS, CCL3L1, TTK, IL7R, ACP3, HMGCS1, CD3E, TTC39A, UGT1A5, PHLDA2, CYP2C18, CCL4, MMP9, TRIM14, IFI44L, SPRR2B, CXCL1, MTCL1, IRF7, OAS2, MCL1, AMMECR1, SQLE, TK1, NCOR2, C1orf53, SYNCRIP, S100A9, UNC93A, PUDP, SLC35E4, SERINC2, KLHL18, IL32, PSMB10, HCLS1, PCSK6, KRT78, HTR3A, IFIH1, STAT1, AURKA, SPTSSA, DEFB124, KIAA0513, PRKCQ, CDH3, TDO2, GPR183, RPLP2, SERPINB1, BIRC3, CXCL9, ABCA12, FABP5, PLAT, FUT3, UGT1A3, ETHE1, IFIT3, WNT5A, MPZL1, APOBEC3A, CENPE, MELK, PLSCR1, S100A7, CDC20, BCL2A1, CCNE2, GZMA, MKI67, MRPS12, KRT16, CDKN3, RAB27B, WWTR1, PTX3, CKMT1B, GBP6, SERPINB4, MPZL2, TTC9, UBE2S, N4BP1, HSD17B2, FPR1, HSPA4, ISG15, UPP1, PRSS2, FOXM1, C2, SERPINA1, ALDH1A3, RRM2, RSAD2, KLK10, RND1, EVI2B, KIAA1217, CD53, UGT1A9, KLK8, GATB, MYO5A, SFT2D2, MYO1B, DNASE1L3, ABCG4, KLK6, CSF2RA, MYO10, GZMK, CCL13, CTSL, ORM1, SLC7A11, LAPTM5, OAS1, GPX2, CRABP2, CD247, CXCR4, GLB1L3, AIM2, CD24, CDSN, CCR7, SLC26A4, KRT17, PTAFR, XAF1, TREX2, GLRX3, IL12RB2, APOL6, IDO1, AKR1B10, TRAF3IP3, IRF8, CFB, CYTIP, GINS4, CCNB2, INA, EPHA2, IFI44, BCL3, ACOT7, ALOX12B, SCML4, RPS11, F12, CD47, MAD2L1, ATP11B, UGT1A7, CCNA2, ITGB2, LTF, CD3G, BIRC5, GNA15, APOBEC3B, CCR2, APOBEC3G, XDH, TRIM69, IFI27, TLE3, AURKB, CCL8, ALOX5AP, ATP12A, DSG3, BUB1, XCL1, KRT6A, TPBG, LGALS2, CKS2, REN, UGT1A10, WARS1, SMOX, PPIL4, KIF2C, PI3, SCO2, AREG, CXCL10, SERPINB13, LAMP3, KRT6C, ALDH3B2, UBD, ITGAL, SELPLG, LYNX1, VSNL1, IL2RG, RABIF, LYZ, SOD2, TGFA, FYB1, NFE2L3, CH25H, CD27, PML, LILRB2, S100A12, WFDC12, CNOT9, IRF9, DLGAP5, GM2A, KRT6B, GDA, TPX2, PRSS53, SELE, ANKRD13C, CD37, CYP7B1, GK3, IL15, FOXE1, PTGER3, EVI2A, CALML3, CLEC7A, CD69, CTSC, CHEK1, HLA-DPA1, SPRR1B, CERS3, TCN1, ADAMDEC1, CEMIP, P2RY2, CCL5, ITK, ARG1, S100A2, TNFRSF21, DSC2, TYMS, SEL1L3, MMP12, PRRG4, ARG2, SERPINA3, PDZK1IP1, CXCL11, NLRX1, LYN, ARHGAP45, SPC25, CD52, RAC2, CYSRT1, MX2, SERPINB12, MX1, KYNU, FOSL1, SAMSN1

Column: 1752-0509-4-41.nxml--Gene
Caption: topology analysis, 21 were previously reported as psoriasis markers (they are listed in Table **3**)  Receptors identified in our study and not yet studied in connection to psoriasisEphrin-A receptor 2Ephrin-B receptor 2Fc epsilon RI gammaInsulin receptorLTBR(TNFRSF3)PLAUR (uPAR)DR4(TNFRSF10A)CD44CSF2RBCXCR4FZD4GBR1IL10RAIL13RA1IL-2R beta chainIL-2R gamma chainIL4RAILT4LRP2 (Megalin)APOER2ROR2RAGECCR1CCR2CCR3CCR5CD2CD27(TNFRSF7)CD36CD3 deltaEGFRIL-17 receptorIL-1RIIL8RAIL8RBITGALITGB2A2 M receptorCD45Syndecan-3E-selectinPSGL-1TLR4
Genes (43): TNFRSF10A, TLR4, CSF2RB, ITGB2, IL13RA1, CD3D, PTPRC, CCR1, CD36, CCR3, CXCR2, IL17RA, IL2RB, IL10RA, CD27, SELPLG, TNFRSF10B, LTBR, EPHA2, INSR, LRP2, LILRB2, EGFR, LRP1, CCR5, AGER, FCER1G, IL1R1, SELE, IL2RG, LRP8, FZD4, ITGAL, EPHB2, CD2, ROR2, CCR2, IL4R, SDC3, GABBR1, CD44, PLAUR, CXCR4

Column: 1752-0509-4-41.nxml--Proteomics
Genes (21): REL, SPI1, IRF1, SP1, TRA2B, IRF2, NFKB1, TP53, RELA, IRF9, E2F4, NR3C1, MYC, STAT4, STAT5B, TBX21, CEBPB, JUN, STAT3, STAT1, IRF8

Column: 1752-0509-4-41.nxml--Unnamed_5
Genes (24): TBX21, STAT5B, GLI1, STAT3, GLI2, TFAP2A, ESR1, KLF11, FOXL2, STAT1, STAT5A, JUN, PML, VDR, REL, SP1, BATF, RELA, USF2, HIF1A, NFKB1, STAT6, MYC, ERG

Column: 1752-0509-4-41.nxml--Protein
Genes (24): IL10RA, PTPRC, EGFR, ROR2, CXCR4, CXCR2, IL4R, CSF2RB, CD2, CCR5, ITGAL, CD36, IL13RA1, SELE, CCR3, LRP8, SELPLG, TLR4, ITGB2, LILRB2, CCR2, FZD4, CD44, CCR1
